Gene lists read by software from the paper's tables and supplementary files (Rummagene). Names were converted to human gene symbols, whatever the organism studied; row order is not kept.

Genes (65): TSG101, INTU, CLIC4, EREG, SPRR2D, CRCT1, SPRR2A, WNT5A, RBPJ, IVL, KRT10, LCE1D, FLG, SPRR2G, EVPL, SPRR3, ANXA1, SPRR2F, WNT16, SPRR2B, MAP2K1, CDSN, PIP5K1A, SCEL, AKR1C3, POU2F3, S100A7, LCE1E, LCE1C, LCE3E, ADAM9, ST14, ACER1, TP63, LATS1, TGM1, LCE1B, SAV1, SPRR1A, YAP1, LCE1F, STK4, IRF6, FOXN1, NOTCH1, LATS2, POU3F1, MED1, SPRR2E, DSP, JAG1, EPHA2, CSTA, LCE3D, TXNIP, KPLCE, SPRR1B, PRR9, TGM3, CASP3, MADCAM1, DSG4, CERS3, LCE3A, KRT16
Column: NIHMS2184828-supplement-4.xlsx-Keratinization-SPRR4

Paper: PMC13274521
